Paper: PMC6240145 (part 5 of 16)
Gene lists read by software from the paper's tables and supplementary files (Rummagene). Names were converted to human gene symbols, whatever the organism studied; row order is not kept.

Column: EC-18-0329-s003.xlsx-PWS_miRNA_validated_targets-Unnamed_121
Caption: Supporting Data 2
Genes (462): PRSS16, CTDNEP1, MEIOC, TMOD3, GABRA1, PPP1R9B, SLC8A1, DHX15, DAZL, RGS9BP, PI15, GOLGB1, PCDHA3, FCRL4, RNF10, NUFIP2, MICB, MTPN, CREBRF, ONECUT2, PLEKHA4, RANBP2, SOD2, SMG1, CHTF8, RAP1A, TCF4, RBMS3, TIMMDC1, DDI2, PDHA1, PEAK1, PLXNC1, IL6ST, TNKS2, CYP20A1, PBX3, N4BP1, WDR37, TRAPPC8, CPD, PCDHA2, SOX4, ANO6, LIN54, FIRRM, DCAF16, CCDC85A, MKLN1, BLOC1S5, FMN1, GIPC3, WTAP, ARSG, BAG5, LYRM4, HELZ, ARL10, HDGFL3, CELF2, DNA2, INTS4, FBN1, NCDN, SLCO1A2, FBXO45, PLPPR1, MAST4, PCDHA5, ANKRD54, ZCCHC3, GMCL1, RBFOX1, DLGAP2, NDUFS1, APOBEC3F, ABCA2, EBF2, INTU, HUNK, SND1, TG, CCSER2, PCDHA8, MAP7, SLC5A3, IL6R, ARHGAP19, ARPP19, SLC35G3, BPNT1, APC, RELA, PCDHA7, HIPK2, MPRIP, AGPAT5, ORMDL1, AUTS2, SALL2, VEGFD, VPS13B, TANC2, POU2F1, ZRANB2, JADE1, NLN, TUBA1B, MDM2, ATP6V1C1, CCNT1, CNOT7, EYA1, TEAD1, NFATC4, KIF26B, STK4, TMEM200C, MBL2, ELOVL6, MALSU1, CNOT6, SOWAHA, C22orf42, RC3H2, SLC2A4RG, SLC10A3, CNKSR2, ZBTB37, PCDHA12, AGO1, ZNF430, LIN28B, GTPBP10, PPP1R12B, SLC1A2, CLASP1, DLGAP4, E2F7, ZNF268, PNMA8A, MXD1, ZNF19, PRTG, ADAMTS10, EPHB6, HOOK3, SESN3, PHOX2B, ZFYVE26, KLHL14, NFATC3, CBL, ALX1, CLSTN2, SURF4, RAPH1, TMT1A, PRKAB2, ATL3, RHCG, TMEM123, TNRC6B, PLAG1, KITLG, FAM117B, KDSR, NF1, VPS39, GRIN2B, FRK, ATXN1, TCAF2, SRSF7, GPD2, GPM6A, TP53INP1, GLIS3, SLC25A14, KSR2, EPHA7, RCN2, GPRIN3, TMEM47, CD47, KIAA1549, PCDHA11, CCNL2, DAB2, FOXP2, MAT2A, TDG, MBNL3, DGKH, RAB5B, SNRNP70, ANK3, UBA6, XPO1, BPY2B, KLF12, ARHGAP26, NCAPD2, EPC1, MSRB3, POLR1B, HIF1AN, CERCAM, TGOLN2, USH1C, LAMP2, TFAP2B, SLC22A15, PRKCB, SECISBP2L, PARP8, NXT2, RNF150, UNC5D, CPEB2, ARID2, CDK6, PRSS35, GPCPD1, PDE3A, NEMP1, BMPR1A, TAP2, ZNF615, HOXA3, DUSP19, STAG2, SLC35F6, ZNF3, MIB1, ZC3H7B, SLC22A23, NT5DC2, MINDY3, CHIC1, HSPH1, BHLHE41, BRWD3, SAMD3, SLITRK3, KIAA1958, ELMOD3, MIGA2, WNK1, TXNDC2, PCDHA6, ZC3HC1, SGPL1, DNER, MRPS25, STARD9, PPP4R1, PCDH19, RBFOX2, PTPN14, GALNT8, PCDHA10, FAM199X, LAPTM4A, TK2, JMY, HIPK1, BOLL, GLI3, CD160, CDH2, C5orf22, PLK3, TMEM106B, PTBP3, AGFG1, TTC8, ATG2B, HMGCL, UMAD1, NKX2-4, LDHAL6A, ZNF117, ZFHX3, RO60, TMED7, CEP41, RAB36, ELP1, SEC63, SP1, PDS5B, RBM26, PCDHA4, TMEM154, HACD4, RASGRP1, CXCL9, WDR26, HLTF, TSHZ2, SORBS2, SLC7A14, RBM5, KPNA6, ANKRD13A, PDLIM5, SKA3, NABP1, CEP120, BLCAP, ARMCX2, UBE2D3, KCNB1, KIDINS220, HNRNPH1, MFAP5, LRRCC1, TSHZ3, SREK1, ZNF207, RSF1, MEIS2, DNAAF9, RAB11A, AGPAT4, ST3GAL6, PCNP, PRKRA, KLHL2, DCUN1D4, LIN28A, METTL9, NFIA, YOD1, RBPJ, FRMPD4, TLN1, ABHD13, RORC, MAPK1, RAD9A, MIER1, LAS1L, TAF5, PTCHD1, IPO7, TSHZ1, EEIG1, EDRF1, IRF6, LARP1B, GSPT1, FJX1, ZNF225, ZNF669, LEF1, SAR1B, PHC3, TTBK2, PALM2AKAP2, SSUH2, KCMF1, CDK13, SLC9A2, RPL28, ZNF23, WDFY3, FGF11, HOXA10, MAP3K21, RAB33B, MINDY2, E2F3, IGF1R, HDGF, MMS19, EPB41, LCOR, IRAK3, ZNF529, TRABD2B, SNRPN, TSC22D2, MXI1, ITGA1, CHEK1, CREB3L2, SOX11, SMG7, PCDHA1, POLR3E, CREB5, TSC1, MAX, CAPRIN1, KMT2C, TPM4, TMEM256, ADAMTS6, NOVA1, NDFIP2, TRIM52, OCIAD1, MAP3K7, PDZD8, NDRG3, ATP6V0D1, ZNF704, TNKS, AKT3, CEMIP2, ZNG1A, FSD2, ST3GAL1, MBTD1, MMP16, PAQR3, PPP2R2C, SAMD5, PRKAB1, GTF2A1, TPM3, AQR, MSI2, ZEB2, TCEAL8, STUM, SNX24, HNRNPA2B1, SMIM13, SUSD6, ABI2, METAP2, ANKRD28, MYEF2, SMU1, CNKSR3, CALCR, RC3H1, LYSMD4, DNAJC10, MAP1B, TMEM26, ARHGAP5, ZBTB44, UPF2, GPRC5B, PCDHA13, PCDHAC1, ALG8, BNIP3L, RAD50, CFH, NIN, PCMT1, CARD8, ESRRG, PCDHAC2, NAA15, SMURF2, ENAH

Column: EC-18-0329-s003.xlsx-PWS_miRNA_validated_targets-Unnamed_122
Caption: Supporting Data 2
Genes (460): TAP2, ELOVL6, HDGFL3, FAM117B, SMU1, SOWAHA, IGF1R, KLF12, GLI3, CD160, PCNP, SUSD6, PLAG1, PCDH19, USH1C, STAG2, RAPH1, BNIP3L, CPD, TNKS, RELA, SLC8A1, TFAP2B, VPS13B, MEIS2, HNRNPH1, SLC5A3, SLC35F6, IL6ST, NFIA, UBA6, FMN1, ADAMTS10, SMURF2, LIN28A, CYP20A1, IL6R, RAD9A, MINDY3, ZNF23, MAP1B, CREB5, MAX, WDFY3, RAP1A, VEGFD, BLOC1S5, POU2F1, ATXN1, DNER, KDSR, EEIG1, ESRRG, DCAF16, HDGF, CREBRF, NDFIP2, TSC22D2, HIPK1, BRWD3, ZNF3, EDRF1, MALSU1, TP53INP1, TMEM26, RASGRP1, PRTG, GMCL1, STUM, PDLIM5, PLXNC1, WDR37, KPNA6, FRMPD4, CNOT6, IRF6, RAB11A, GTF2A1, MIB1, PCDHA7, HLTF, NIN, AUTS2, POLR1B, SLC25A14, ELMOD3, MKLN1, RBPJ, KCNB1, ZNF207, SLC9A2, ZC3HC1, METTL9, PCDHA5, BLCAP, PLPPR1, CERCAM, CTDNEP1, MDM2, NT5DC2, PRSS16, CDK13, INTU, KIAA1958, AQR, TMEM123, HMGCL, PDZD8, SAMD5, NDUFS1, CXCL9, SNRPN, SMG7, PRKCB, TCF4, DNA2, UMAD1, SOX11, SLC10A3, XPO1, NAA15, DNAAF9, LDHAL6A, SKA3, TNRC6B, CNOT7, HACD4, MYEF2, ST3GAL6, LAS1L, EPC1, SLITRK3, DUSP19, LEF1, DCUN1D4, PHC3, CEMIP2, KIAA1549, BPY2B, MMS19, RGS9BP, TMEM47, KIF26B, TDG, PDS5B, PTPN14, MAPK1, PPP2R2C, RORC, AGO1, ZNF430, ZRANB2, TRIM52, SLC35G3, LYRM4, ATP6V1C1, FGF11, NCDN, CNKSR2, SNX24, PARP8, ENAH, SLC1A2, ELP1, DGKH, ABHD13, SNRNP70, FAM199X, JADE1, ZNF669, NFATC3, CREB3L2, PBX3, LAPTM4A, PCDHA1, SLC7A14, MSRB3, TGOLN2, NKX2-4, LIN54, PPP1R9B, SLC22A23, SESN3, CALCR, GOLGB1, CCDC85A, PCDHA8, PCDHA2, PTBP3, MAT2A, CFH, SGPL1, FJX1, BAG5, FBN1, JPT2, SECISBP2L, PI15, EPHA7, AGPAT5, NUFIP2, MAP7, C5orf22, HOXA10, UNC5D, PDE3A, MMP16, ANKRD28, PEAK1, NOVA1, SND1, DHX15, PRKAB1, DNAJC10, GPM6A, ZC3H7B, PHOX2B, RANBP2, ZNG1C, APOBEC3F, MAP3K21, CCNL2, TPM4, CCSER2, BOLL, PRKAB2, PCDHAC2, C22orf42, TMT1A, SOX4, VPS39, TMED7, GPRC5B, SSUH2, CHIC1, ANKRD54, ORMDL1, TPM3, SLC2A4RG, PCDHAC1, GPCPD1, PCDHA11, HNRNPA2B1, KLHL14, MBTD1, RC3H1, SP1, PCDHA12, E2F7, NFATC4, PCDHA10, MXI1, ZNF225, DLGAP4, FIRRM, APC, ABI2, SAR1B, BMPR1A, HSPH1, EPB41, PNMA8A, ARID2, MAP3K7, TTBK2, RO60, PPP4R1, MEIOC, GALNT8, GTPBP10, FCRL4, STK4, TMEM106B, E2F3, ATL3, ST3GAL1, DLGAP2, HIPK2, TSHZ3, RBMS3, CELF2, CLSTN2, TMEM154, GABRA1, TCAF2, ARHGAP5, SURF4, HOXA3, RCN2, DDI2, RBM26, RHCG, ONECUT2, SAMD3, ARMCX2, TAF5, ATG2B, CDK6, TNKS2, PCDHA6, ALG8, RSF1, HELZ, RC3H2, ARPP19, ZNF529, STARD9, TLN1, DAZL, ALX1, LCOR, TG, PRSS35, MIER1, GRIN2B, MBNL3, SORBS2, TRABD2B, MTPN, PDHA1, LYSMD4, MXD1, FRK, RBFOX1, CNKSR3, TEAD1, SLC22A15, NF1, INTS4, TMEM256, ZNF615, AKT3, JMY, CARD8, UPF2, PCMT1, ARHGAP26, TCEAL8, HIF1AN, MFAP5, RBM5, KITLG, ZNG1A, CEP120, EYA1, CD47, PCDHA3, PPP1R12B, ZEB2, ARL10, MINDY2, PAQR3, ANK3, CCNT1, WNK1, WTAP, YOD1, AGFG1, TIMMDC1, HOOK3, CEP41, MRPS25, ZBTB44, PLEKHA4, DAB2, KLHL2, LIN28B, PLK3, RNF10, ARHGAP19, MICB, SREK1, NABP1, BHLHE41, TRAPPC8, TANC2, RAB36, TXNDC2, KMT2C, SRSF7, WDR26, ZNF268, ATP6V0D1, RBFOX2, CLASP1, GLIS3, EPHB6, IRAK3, RPL28, CAPRIN1, CHEK1, CHTF8, NCAPD2, SMIM13, ABCA2, TMOD3, FOXP2, NXT2, GIPC3, FSD2, ZNF704, N4BP1, TTC8, KIDINS220, TSC1, ANKRD13A, CPEB2, POLR3E, PRKRA, ITGA1, RAD50, TMEM200C, NLN, SALL2, CBL, UBE2D3, RAB5B, MPRIP, KCMF1, TK2, LARP1B, TSHZ2, MBL2, ZFHX3, METAP2, BPNT1, NEMP1, ARSG, GPD2, ZFYVE26, NDRG3, MSI2, RNF150, EBF2, SLCO1A2, IPO7, GSPT1, TSHZ1, HUNK, ZBTB37, MIGA2, SEC63, GPRIN3, ZNF19, LRRCC1, FBXO45, TUBA1B, LAMP2, PTCHD1, PCDHA13, SMG1, MAST4, ANO6, AGPAT4, RAB33B, PCDHA4, OCIAD1, ADAMTS6, KSR2, CDH2

Column: EC-18-0329-s002.xlsx-OB_miRNA_targets-Unnamed_0
Caption: Supporting Data 1
Genes (66): CBX6, C2orf68, TFAP2C, RAP1A, ZNF552, PIK3R3, POLR1A, CYB5B, PSMB5, TPM1, HNRNPA0, CCNL2, ATP8B1, SMC2, RAP1B, UBR4, RABGAP1, ATP1B3, ETFA, NSMAF, ARL8A, SPIN1, NDUFV1, SHANK2, ZER1, H4C5, USP5, EMP2, TADA2A, IMP4, SMG8, RAB11FIP4, PANK3, ACO2, EIF5, NECTIN4, HSPA8, IVD, ALS2, ST3GAL1, PURB, LRATD2, NCOA6, VCP, FOXA1, MED1, DUSP14, XBP1, CLTC, EPG5, UBE2K, PSEN1, PPM1B, SOX11, ERO1A, MORF4L1, MLLT6, ZNF107, TMEM201, MYO18A, TMEM167A, TEP1, CCND1, PPP1R16A, ARHGEF7, HNRNPF

Column: EC-18-0329-s002.xlsx-OB_miRNA_targets-Unnamed_1
Caption: Supporting Data 1
Genes (67): H4C5, MYO18A, JPT2, XBP1, UBE2K, ALS2, HSPA8, CBX6, LRATD2, EMP2, ST3GAL1, VCP, ZER1, PPP1R16A, ZNF107, ARHGEF7, ARL8A, SPIN1, PURB, SOX11, IVD, ACO2, ATP1B3, ATP8B1, TPM1, PSMB5, USP5, PSEN1, NDUFV1, RAP1A, FOXA1, UBR4, TEP1, HNRNPA0, SMC2, MORF4L1, NCOA6, TADA2A, EIF5, CCNL2, SMG8, HNRNPF, RAB11FIP4, CCND1, RAP1B, PPM1B, CLTC, ETFA, PIK3R3, NECTIN4, MLLT6, NSMAF, ZNF552, DUSP14, TMEM167A, POLR1A, TFAP2C, IMP4, SHANK2, PANK3, EPG5, CYB5B, C2orf68, MED1, RABGAP1, TMEM201, ERO1A

Column: EC-18-0329-s002.xlsx-OB_miRNA_targets-Unnamed_4; EC-18-0329-s002.xlsx-OB_miRNA_targets-Unnamed_40
Caption: Supporting Data 1
Genes (774): TRRAP, MFSD8, DHCR7, C2CD5, PABPN1, CNNM3, SPG11, PRDX6, KIFAP3, NGDN, ESCO1, SIAH2, RPL3, AGPAT1, MYO1B, EPHA4, ALMS1, BORA, ANP32A, EYA1, UGP2, TLK1, TAF5L, PCNX3, SPARC, PPRC1, ANKRD50, BLTP2, TMEM164, SAE1, NOL11, AURKA, CCSER2, PRR13, ZNF35, TGIF1, ANKIB1, FN1, SPOPL, MAML1, GLCCI1, SERPINB9, IMPACT, STAM, XKR4, PLA2G12A, KLF3, CELF1, THBS1, ATXN1L, GPR158, RNF217, RUBCN, PIP4K2A, CCT3, MEF2C, AFF4, ZNF264, MFHAS1, SAP130, KLHL28, MARCHF5, NACA, GPRASP3, ZNF592, CNOT6, CLN5, ELK4, SCAMP1, ZNF268, GMFB, CHSY1, SLC7A1, ZBTB33, ACSL1, ZNF280B, MED22, PHC3, TCF3, OSTM1, SYNCRIP, CDCA4, LARS1, PHF3, SET, AGL, USP5, ZC2HC1A, NSUN2, ANTXR1, ACO1, CASP3, PARP16, ZNF281, ATP6V1C1, PGRMC1, COA7, BCLAF1, ARID2, YBX3, MTMR12, RSF1, SPATS2L, OR5P2, MCL1, COMMD1, HSPA9, PIR, ILF2, UHMK1, PTPN21, PDGFRL, HSP90AA1, NUP62, FAT1, OAT, APPBP2, PEG10, ANKRD10, CELF2, CCT4, R3HDM4, STMN1, EIF3G, ABT1, ZNF397, ATP6V1F, SMARCD2, SEPSECS, RLF, SLC35E1, ZNF805, CCND1, SYTL5, GLS, OTUD6B, DPP8, RHBDF1, MBTD1, INPP5E, ZFP36L1, PCNX2, RAB6B, KDM5A, MGAT4A, MAP3K13, NDUFA5, CCPG1, DDX6, YWHAQ, IARS2, MGA, WLS, GFRA1, HDLBP, METTL9, MBD1, ZNF417, UBE2G2, MED6, RNF38, TMED10, ANKHD1, ADAM22, PAFAH1B2, DEK, ZNF664, CADM4, MATR3, ANLN, TRERF1, SFT2D1, DEGS1, TRAPPC10, OSBPL8, NCEH1, BAZ2A, SEPTIN11, CENPF, SYT1, KBTBD2, LHFPL2, C9orf152, SMURF1, GNA12, RIF1, USP22, SLC16A1, AQR, ZSCAN32, PGR, ZNF700, DR1, NAA50, MAPKAP1, FMR1, CDC25B, UBQLN2, CREBZF, SEC14L2, CUL4B, AFM, SREK1, BRD10, LATS2, NEDD4, VCPIP1, BICRA, ADAR, C4orf46, SERPINE1, LDHA, HIPK3, DTD2, RTF2, HIPK1, ANKRD17, PPARGC1B, ANKHD1-EIF4EBP3, FHIP1B, GPNMB, CALM3, TPT1, COL12A1, SMG1, SDE2, MED4, TM9SF3, ELF2, CBX5, EDIL3, E2F6, AZIN1, RIT1, CLCC1, KIAA0319L, ZNF14, RBBP7, POLQ, SYF2, ELOVL5, PRKAR1A, CLU, STK24, FSTL5, DHX33, PAK2, POGZ, LIMCH1, PSMD6, ZNF75A, MZT1, PKD1, HDGF, TUBA1B, LRRC59, CCT2, RFX5, CBX6, DDX5, CNST, RAP2A, SENP6, COMMD3-BMI1, TAB2, RHOB, PTPN1, AP3D1, CCDC121, YTHDF3, EYA3, MAP2K3, APP, BRWD1, CARD8, DCTN4, PNMA1, IFNLR1, GET1, TIMM10B, ANKS6, CALD1, ZSCAN25, LPIN3, AP2B1, NSL1, MCAM, PSMD1, RLIM, TANC2, POLH, ARCN1, GLO1, TXN2, PSMD12, SMAD1, CBL, NUDT4, PCDHGC3, DICER1, LRP11, HNRNPH3, TNRC18, NHSL3, DBNL, DPH3, SSH2, MAP2K6, TIMM9, LIN28B, ZBTB41, PCYT1A, GIT1, RHOC, PPP2CA, ARMC10, CA2, KLHL15, AASDHPPT, PRELID3B, SULF1, PPP1R12A, MYBL2, PLOD2, FSCN1, SESN3, YTHDF1, USP6NL, MEX3D, ITPR1, ARMC8, SACS, KBTBD4, RAPGEFL1, HECA, DDX18, ZNF304, TET3, SNAI2, ASAP2, ARRDC3, CEP192, EEF2, PPAT, LCOR, STK35, BPNT2, TUBB3, KMT5B, LOXL2, SLC17A5, CEP43, ITGAV, MRPL3, CTSB, POLR1A, CYB561, IPMK, EEF1B2, SLC25A3, SAMD4A, NRIP1, JMY, SEC24C, DYRK1A, DMXL1, NUP155, ARIH1, CREG1, ECPAS, MINDY2, YLPM1, FAM120A, SERP1, BIRC5, KLHL42, TRAPPC3, S100PBP, ZKSCAN1, NPTX1, TMEM70, NFIC, PLCB1, BEX4, LBR, CLSTN1, KCTD12, RNF168, YWHAG, PEX12, DHX40, NUP210, UBR2, C1GALT1, CCNK, VPS26C, PPP1R15B, RAPH1, MOGS, TXNRD1, TMEM127, VAMP3, MC1R, PDHB, EIF4A2, CDC50A, PTPMT1, ALCAM, PRKRA, RAB2B, KMT2A, PABPC1L, PTPN23, RGMB, PTPN11, YWHAB, PEDS1-UBE2V1, BCOR, CALM2, XRN1, SAV1, ATG13, DNAL1, ATP6V0A4, CLTC, RCHY1, PIAS2, ZDBF2, ADIPOR2, CNOT1, ADAM9, MED12L, TRA2A, NUFIP2, SPIN1, TJP1, HOOK3, VANGL1, ANKRD46, DCAF7, MAGI3, SRRM2, CCDC88B, KPNA6, PLEKHB2, LENG8, FEM1C, RABL6, NLN, SLC5A3, THRB, POLDIP2, PAX9, ASCC3, ABCC5, ASNSD1, SYNJ1, MAL2, IRF2BP2, STC2, LRIG1, NEK7, SON, TAOK1, RPS28, GFOD1, SATB2, IRS4, ANKRD36C, FAM168A, TOMM70, CAPRIN1, ITGB4, TMOD3, CCNG2, GNB5, EBNA1BP2, PTBP3, MIDN, TRNT1, GHITM, NUB1, SNRK, PURB, G3BP1, MED13L, ZDHHC14, LRR1, RCOR1, RBM12, HNRNPD, SMIM13, MET, ETNK1, SIMC1, HELLS, CCNI, MRM2, SSR4, TPBG, KMT2C, PDIK1L, ELOVL7, SLC25A27, ATP5MC3, VMA21, FKBP4, EI24, UTP25, TMEM209, TMED7, RBM4, PDZD8, DMAC2L, TRIM71, CXCL3, SOD2, UBR5, MBOAT1, NCOA3, PHACTR2, CNOT11, PPM1F, NRARP, CAD, MOB1A, GCN1, CFL2, ZNF148, POLR1B, TENT5C, SH3PXD2A, OCRL, MBNL1, USP31, ERGIC2, PABIR2, REEP5, PCMTD2, EEA1, PPP2CB, SELENOT, SNRNP200, GINS1, BCAS2, ZBTB7B, LIFR, NUP98, COPS7B, ZBTB21, PACS1, LPGAT1, MED13, NAA38, ZNF367, HOXD11, GOLPH3, RPS6KA5, MAP3K3, IGSF1, FAT3, FH, MSL2, TGFBR1, NEMP1, SMC4, ENO1, RAB22A, CKS1B, C2orf68, PPA1, TFEB, ACTB, TAX1BP1, ATG101, SERBP1, EIF3C, UGGT1, ZNF101, FZD3, MLEC, NPNT, TFRC, GNPNAT1, STT3A, TEX2, DTX3L, DGLUCY, SLFN5, ZNF318, HECTD1, EXOSC2, CELSR2, CNOT4, CD164, RRM2, CAND1, RUFY2, GOLGA4, INSIG1, CCT5, RNF139, CLPTM1, MDM4, DRG1, ARHGEF12, KLC2, CRKL, HACD2, TATDN2, NUDT21, PRR14L, PPP4R3A, HSPA1B, DIS3, POLR2B, RPF1, SERINC3, B4GALT6, THOP1, DHCR24, ARF3, CCNB1, CEP97, EFEMP1, FDFT1, BAZ1A, PSMD11, PICALM, CREB3L2, LPP, NADK, PLEKHF2, ATP5F1B, RALGAPA2, ABL2, MTDH, ETV5, RPN1, SLC30A1, THOC2, SRSF11, SPTBN1, MARF1, GRSF1, DAD1, CAMLG, CFAP20, PCM1, FAM89A, AP3M1, CLOCK, PPP4R2, RUSC1, HOXD10, MED1, CREBRF, ARID1A, LRRC40, EIF5A2, RAB5IF, ZNF136, MIEF1, SAT1, PANK3, SLC7A2, ZCCHC2, UBN1, NOP56, RBBP5, PHIP, DPAGT1, ZWINT, JARID2, EIF3L, C5orf24, PPT2, AGFG1, LRRC8A, TJP2, ATXN1, CANX, EIF3H, HSPA13, WASF2, CD81, ZNF711, H3-3B, RRN3, ZBTB10, SMARCA1, ZMYND8, C6orf120, FOXJ3, CPOX, STRADB, WTAP, DUSP16, ATP5MK, BICRAL, KAT6A, RREB1, DPYSL2, SLC6A6, ATP5F1C, VPS39, QKI, GPRC5A, BRMS1L, TSPYL1, WDR6, COP1, H4C14, SMARCD1, BTAF1, FBXO34, SLITRK6, DCUN1D4, ARHGAP5, GCLC, PLA2G15, UBQLN1, MDM2, MYLIP, UBE4A, WHRN, HNRNPA0, H2AC19, SPPL3, TNRC6A, DENR, RPS21, PSMD8, ADAMTS13, TOM1L1, STT3B, SLC35F2, GSK3B, FUT4, MTF1, EPC1, SPRED1, WARS1, SCYL3, RAB3IP, HSPB8, HMGN3, MTUS1, FEM1B, ERBIN, SHCBP1, GLRA3, SLC5A6, AHNAK, ZNF595, CNPPD1, ABAT, RHBDD2, ATP1B1, RNF112, SESN2, LRATD2, DNAJB9, PPM1D, H2AC18, RAPGEF2, FOXK2, PABIR1, ZFP82, YRDC, PTEN, CSNK1A1, POLR2A, NRAS

Column: EC-18-0329-s002.xlsx-OB_miRNA_targets-Unnamed_5; EC-18-0329-s002.xlsx-OB_miRNA_targets-Unnamed_41
Caption: Supporting Data 1
Genes (774): EIF3C, CDC25B, NUDT4, ARMC8, CLN5, BLTP2, CNNM3, PDZD8, PPARGC1B, SEPTIN11, FKBP4, CNOT4, PPM1F, ANKRD36C, GPRC5A, ANKRD46, HECTD1, VANGL1, LENG8, IFNLR1, RGMB, C2orf68, COL12A1, RCHY1, RAB6B, SH3PXD2A, PLOD2, SHCBP1, MCL1, CDC50A, TEX2, NRARP, ATG101, DPYSL2, SRRM2, ZC2HC1A, ZNF700, GPRASP3, BORA, FAM120A, RCOR1, PSMD12, USP6NL, PPP1R15B, SATB2, PAX9, BEX4, EFEMP1, SLC25A3, MBOAT1, PEDS1-UBE2V1, CARD8, CALM3, SMG1, DCTN4, PNMA1, PCM1, MOGS, PPP2CB, MCAM, PDGFRL, ZNF268, RPL3, PDHB, DRG1, DR1, SAE1, PACS1, GLO1, CRKL, GLS, FH, ILF2, ZKSCAN1, PPP1R12A, TMEM209, DNAL1, EEF1B2, ANKRD10, YRDC, SMARCA1, GPNMB, STK24, PLEKHF2, TRRAP, ADAM9, LPGAT1, ZWINT, TLK1, RTF2, METTL9, BRWD1, ANKHD1-EIF4EBP3, CELSR2, PHC3, HIPK3, INPP5E, GNPNAT1, POLDIP2, DTD2, SERINC3, ASCC3, TMEM70, ZBTB7B, FBXO34, TCF3, QKI, ARID2, PIAS2, UHMK1, SPOPL, VPS26C, NRIP1, YWHAG, MED4, C2CD5, UBR5, DDX6, CNST, ZFP36L1, PPT2, DPP8, KPNA6, PTBP3, TMEM127, TET3, STMN1, ZNF101, MBD1, PEG10, ITPR1, SMARCD1, CXCL3, ZDBF2, ZSCAN32, MYO1B, ZNF367, SYNCRIP, POLR2A, LRRC40, ERGIC2, PLEKHB2, MEF2C, CREBRF, EYA3, DYRK1A, NUFIP2, PRR13, IRF2BP2, PCMTD2, RHBDD2, NEMP1, SPATS2L, GCLC, HSPA1B, OTUD6B, ZNF664, SPTBN1, KIFAP3, SON, RALGAPA2, APPBP2, CLU, ATP5F1B, EIF3G, DDX5, ARID1A, CPOX, KLC2, C1GALT1, NFIC, ZFP82, ACSL1, SPARC, RFX5, MFHAS1, MYLIP, RPS6KA5, RAB5IF, ZNF318, KMT2A, RABL6, DENR, ATP6V0A4, RAPH1, PEX12, CEP192, SESN2, GET1, RRN3, NADK, ATP5MK, ARHGAP5, CSNK1A1, ABT1, RPS28, CREB3L2, ZNF304, ZBTB10, RREB1, SERPINE1, PTPN1, ECPAS, BICRA, HSPA13, CNOT1, ALCAM, WLS, KLHL42, PABIR2, SELENOT, CEP97, EPHA4, MBTD1, ATG13, CFAP20, FOXJ3, USP5, HNRNPA0, CAMLG, ERBIN, MAML1, LRRC59, SMIM13, DIS3, MFSD8, NCOA3, AZIN1, GMFB, ZSCAN25, ANTXR1, EI24, GFOD1, H3-3B, FSTL5, MED13L, TENT5C, CCNG2, ZNF14, ZBTB33, ATP6V1C1, EDIL3, CCPG1, MED12L, DEGS1, ANKRD50, LOXL2, PSMD1, DMAC2L, PGRMC1, ALMS1, TJP1, VPS39, OSBPL8, MTF1, UBE2G2, SERBP1, NUP62, COA7, UGGT1, JARID2, EXOSC2, SAV1, CBX5, RIF1, NPNT, EIF5A2, PHIP, USP31, MAPKAP1, STRADB, AFM, SMC4, STC2, ETV5, PLA2G15, FN1, MEX3D, EEF2, STT3B, ABL2, CFL2, CCT2, TJP2, THRB, RUFY2, SPPL3, ZNF264, GARS1, SLC5A3, TRAPPC10, ACO1, SIAH2, MSL2, LATS2, PPA1, MRPL3, UBE4A, B4GALT6, ATP6V1F, POLR2B, SYNJ1, SCAMP1, RSF1, BAZ1A, MAP3K3, SEC14L2, LIMCH1, ARIH1, CREBZF, SYTL5, MTUS1, HMGN3, BPNT2, DHX33, PCNX3, GINS1, GNA12, EEA1, ELOVL7, SLC17A5, CYB561, PPP4R2, GLRA3, STT3A, RBM4, TIMM9, THOC2, KLHL15, RAB3IP, CLSTN1, PPP4R3A, RHOC, SFT2D1, FUT4, PURB, RNF112, ARF3, DNAJB9, HDGF, CASP3, LRP11, CANX, NUP98, TFEB, SCYL3, PRKAR1A, SLC7A1, PABPC1L, SEC24C, BTAF1, PPP2CA, MED13, FZD3, MAP2K3, NDUFA5, CNOT6, SRSF11, PTPN23, NUP210, ZNF35, SLC16A1, DCAF7, PIP4K2A, ZBTB21, TAF5L, LRATD2, SLC6A6, SLC7A2, YTHDF1, ACTB, PGR, HIPK1, TATDN2, MARF1, RAB22A, XRN1, DCUN1D4, SNRNP200, TRA2A, USP22, CCT4, RAPGEFL1, GPR158, RBM12, CLPTM1, RAP2A, RNF168, ZNF281, NAA50, DGLUCY, MARCHF5, KDM5A, WHRN, LIN28B, FOXK2, MIEF1, SMARCD2, CD164, PCDHGC3, ATP5MC3, NRAS, MED22, TOM1L1, KLHL28, ENO1, TRAPPC3, COMMD3-BMI1, NCEH1, ASNSD1, NAA38, DTX3L, SACS, AQR, YBX3, IRS4, VAMP3, STAM, PRELID3B, GSK3B, MYBL2, UBN1, DDX18, TRNT1, SAT1, ANKHD1, ZMYND8, SPRED1, SLFN5, ARCN1, PHF3, RPN1, ZCCHC2, HNRNPD, POLQ, SPG11, WTAP, PABIR1, SREK1, ATXN1, HACD2, ITGAV, MOB1A, IMPACT, KCTD12, PHACTR2, TAX1BP1, KBTBD2, APP, PSMD8, TAB2, ZNF805, SNRK, DUSP16, TNRC18, TUBA1B, PTPN21, PTEN, PPAT, BAZ2A, GHITM, BICRAL, MAP3K13, DPAGT1, OSTM1, PANK3, KAT6A, COMMD1, EBNA1BP2, CNOT11, GRSF1, HSP90AA1, AP2B1, ANKS6, TMED7, CD81, R3HDM4, IPMK, RBBP7, ELK4, TXN2, AP3D1, CENPF, DEK, ANKRD17, PPM1D, TOMM70, REEP5, ZNF75A, TRERF1, PSMD6, HSPA9, CCT3, UBQLN1, ZNF397, SLITRK6, LPP, RRM2, JMY, POLR1A, VMA21, EIF3L, THOP1, MAL2, CAPRIN1, TM9SF3, MGAT4A, RUSC1, TPBG, CELF1, GOLGA4, CCND1, SESN3, SERPINB9, HNRNPH3, RLF, OR5P2, CNPPD1, MATR3, RNF217, PABPN1, NUP155, AGFG1, LARS1, LPIN3, MED1, LHFPL2, NOP56, RHBDF1, EYA1, ESCO1, FAT1, POLH, FMR1, FAT3, RPS21, COPS7B, THBS1, CCDC121, CDCA4, RHOB, CBX6, RAPGEF2, SENP6, LIFR, AASDHPPT, SDE2, FAM168A, NACA, NSUN2, PTPMT1, PPRC1, TXNRD1, AURKA, SET, LRIG1, CALM2, CA2, ARHGEF12, ADAR, NUDT21, PIR, BCAS2, RIT1, KIAA0319L, ZNF417, ZNF595, PTPN11, ETNK1, SLC35E1, EPC1, C5orf24, KBTBD4, WDR6, VCPIP1, YLPM1, MTMR12, TGFBR1, SEPTIN2, PLCB1, NUB1, KMT5B, CEP43, POGZ, RPF1, PCYT1A, ZNF136, ZNF711, BRMS1L, CADM4, IARS2, E2F6, MLEC, KLF3, CUL4B, SULF1, CREG1, DHCR24, SYT1, PAK2, ADAM22, ZNF280B, PICALM, ABCC5, ANP32A, CELF2, CBL, CLCC1, FDFT1, HDLBP, TFRC, KMT2C, PLA2G12A, MRM2, C6orf120, PRDX6, UBR2, CCSER2, MBNL1, STK35, SPIN1, CCNK, POLR1B, EIF4A2, SSH2, GLCCI1, EIF3H, MC1R, CALD1, TANC2, MINDY2, RLIM, AP3M1, ATP1B1, PDIK1L, SYF2, LDHA, AGO1, LBR, MAP2K6, AHNAK, DBNL, BRD10, MED6, GCN1, YWHAB, NEDD4, OAT, RUBCN, AGL, BCOR, ITGB4, CCNI, PARP16, SAP130, CAD, NSL1, HECA, TAOK1, ANLN, SEPSECS, FEM1C, TSPYL1, GIT1, SLC35F2, YTHDF3, NHSL3, DICER1, RNF139, CCDC88B, NLN, TIMM10B, ZDHHC14, DAD1, HSPB8, NOL11, ZBTB41, ATP5F1C, MDM4, ARRDC3, GNB5, GFRA1, MAGI3, RNF38, TMED10, S100PBP, TGIF1, TMOD3, MET, LCOR, FHIP1B, SNAI2, C9orf152, SERP1, CCNB1, PCNX2, MGA, H4C15, ABAT, ZNF592, RBBP5, ANKIB1, AGPAT1, FEM1B, ADIPOR2, UGP2, TMEM164, RAB2B, PRR14L, AFF4, HELLS, WASF2, MTDH, ARMC10, XKR4, ELF2, HOXD11, COP1, DHCR7, PKD1, MDM2, CLTC, NGDN, SSR4, CKS1B, PSMD11, G3BP1, PRKRA, PAFAH1B2, NEK7, FSCN1, CLOCK, NPTX1, DMXL1, ZNF148, SIMC1, IGSF1, SMAD1, ELOVL5, TPT1, MIDN, GOLPH3, SMURF1, CCT5, SLC25A27, INSIG1, TNRC6A, BIRC5, MZT1, C4orf46, UTP25, DHX40, LRR1, SAMD4A, UBQLN2, SLC5A6, WARS1, TRIM71, PALS2, CTSB, ATXN1L, CHSY1, FAM89A, OCRL, DPH3, LRRC8A, HOOK3, BCLAF1, ADAMTS13, YWHAQ, HOXD10, ASAP2, CAND1, SLC30A1
